Source: Rummagene, which extracts columns of genes from supplementary tables. Genes are given as human symbols even where the study used another organism, and not in the table's order.

Genes (219): FOXP1, MBD2, MECP2, EED, NELFA, MYBL1, CTR9, HDAC3, NKX2-1, CBX3, CHD1, SETDB1, AUTS2, RBBP5, SINHCAF, HAND2, METTL3, HDAC1, HOXB5, PHF19, INO80, NR3C1, TASOR, POLR2A, ELK4, KDM6A, DAXX, H3-3B, PAX6, SALL4, USP7, RBFOX2, KMT2D, KANSL3, REST, SIRT1, NCAPD3, EZH2, TAF3, ATF7IP, GATA2, ESRRA, OGT, SMARCAD1, EP400, NRF1, PHF8, PRDM15, ASH2L, SPI1, KLF4, ZMYND8, ARID3A, DGCR8, CTCF, DPPA2, PRDM9, SPNS1, IRF3, KLF5, SOX4, ZNF568, GTF2B, MLLT3, HDAC2, TBX3, RXRA, NCAPH2, AURKB, PCGF6, OTX2, CDX2, UTF1, KLF1, SMC3, CEBPB, CBX2, KDM4C, KDM5C, FOXA1, XBP1, AFF4, STAT3, NSL1, RAD21, ISL1, EPOP, CHD4, E2F4, H1-3, HEXIM1, NEUROG2, POU5F1, SOX2, TGIF1, USF1, KDM2A, NOTCH1, DNMT3B, TBXT, NANOG, BMI1, KLF15, TCF7L1, MAX, POLR3A, ATRX, BRD2, MTF2, SMARCA4, TFAP2C, GABPA, KMT2C, SUPT5H, KAT5, DDX21, IKZF2, MYOG, KMT2B, FGFR1, CEBPA, TET1, KDM4A, RUNX1, TBP, KAT8, CREB1, PHF6, NIPBL, ZBTB17, MACROH2A1, SMC1A, BRDT, MEIS1, STAG1, CBX7, NRDC, ERG, MEN1, MSL2, CXXC1, STAT2, RAG1, POLR3GL, SREBF1, TERF2, FLI1, HEY1, SIN3A, RBPJ, NCOR1, GATA4, BACH2, SOX9, WDR5, MSL1, AEBP2, TFAP4, GATA3, ZFP57, RELA, GPS2, CBX5, EZH1, MTOR, E2F3, RNF2, SAP130, BRD4, ZFAT, TCF3, ERF, E2F1, SP1, DMC1, H2AZ1, NFIB, EBF1, SMAD3, VDR, ASXL1, DPY30, EP300, MBD1, TDG, TRIM28, RYBP, ETS1, STAT5A, YY1, SFMBT1, KLF3, FOXD3, SMAD1, STAT1, CDK9, KAT2B, NR4A1, MED1, GFI1, BATF, BTAF1, KDM2B, NCOA2, SIN3B, GRHL3, POLR3D, DNMT3A, TCF12, SUZ12, JARID2, HELLS, BMAL1, MCRS1, MED12, ING1, KDM1A, MYC, ATF4
Column: 12864_2023_9758_MOESM2_ESM.xlsx-Supplementary_Table_4-Unnamed_1
Caption: chromatin immunoprecipitation sequencing (ChIP-seq) and whole-genome bisulfite sequencing (WGBS) data during mouse pre-implantation embryogenesis [**1**]  Additional file 2: Supplementary Table S1. Public high through-put sequencing data used in this study. Supplementary Table S2. Biological Process (BP) GO term enrichment analysis of potential target genes of universal CHMs, non-universal CHMs and CpG-rich nonCHMs in compartment A and B. Supplementary Table S3. Biological Process (BP) GO term enrichment analysis of potential target genes of pre-implantation-specific CHMs and spermatogenesis-specific CHMs in compartment A and B. Supplementary Table S4. Results of Toolkit for Cistrome Data Browser to find significant factors binding overlap with universal CHMs, non-universal CHMs, CpG-rich nonCHMs and process-specific CHMs

Paper: PMC10623782
